Paper: PMC11496667
Gene lists read by software from the paper's tables and supplementary files (Rummagene). Names were converted to human gene symbols, whatever the organism studied; row order is not kept.

Column: 41598_2024_76259_MOESM3_ESM.xlsx-Tabelle1-Table_S3_List_of_used_qRT-PCR_primers
Genes (16): AIF1, ATM, ATR, BDNF, CCL2, CHEK1, CHEK2, IL6, MDM2, PDGFB, PECAM1, PTPRC, RPLP0, TP53, TREM2, VEGFA

Column: 41598_2024_76259_MOESM6_ESM.xlsx-HMZ_UM51_vs_ctrl_UM51_test_resu-SYMBOL
Genes (104): ADIPOQ, AGER, ANG, ANGPT1, ANGPT2, APOA1, BDNF, BSG, C5, CCL17, CCL19, CCL2, CCL20, CCL3, CCL5, CCL7, CD14, CD40LG, CFD, CHI3L1, CRIPTO, CRP, CSF1, CSF2, CSF3, CST3, CXCL1, CXCL10, CXCL11, CXCL12, CXCL5, CXCL8, CXCL9, DKK1, DPP4, EGF, ENG, FAS, FGF19, FGF2, FGF7, FLT3LG, GC, GDF15, GH1, HAVCR2, HGF, ICAM1, IFNG, IGFBP2, IGFBP3, IL10, IL11, IL12B, IL13, IL15, IL16, IL17A, IL18BP, IL19, IL1A, IL1B, IL1RN, IL2, IL22, IL24, IL27, IL3, IL31, IL32, IL33, IL33R, IL34, IL4, IL5, IL6, KLK4, LCN2, LEP, LIF, MIF, MMP9, MPO, PDGFA, PDGFB, PECAM1, PF4, PLAUR, PTX3, RBP4, RETN, RLN2, SERPINE1, SHBG, SPP1, TFF3, TFRC, TGFA, THBS1, TNF, TNFRSF8, TNFSF13B, VCAM1, VEGFA

Column: 41598_2024_76259_MOESM6_ESM.xlsx-UM51_expressed-SYMBOL
Genes (60): AGER, ANGPT2, APOA1, BDNF, BSG, CCL17, CCL19, CCL2, CCL20, CCL3, CCL7, CD40LG, CHI3L1, CSF1, CSF2, CSF3, CST3, CXCL1, CXCL11, CXCL12, DKK1, DPP4, ENG, FGF19, FGF2, GC, GDF15, HAVCR2, IFNG, IGFBP2, IL11, IL16, IL17A, IL1A, IL1RN, IL22, IL24, IL27, IL31, IL32, IL5, KLK4, LCN2, MIF, MMP9, MPO, PF4, PLAUR, PTX3, RETN, RLN2, SERPINE1, SHBG, SPP1, TFF3, TFRC, THBS1, TNFRSF8, VCAM1, VEGFA
